Paper: PMC5728659
Gene lists read by software from the paper's tables and supplementary files (Rummagene). Names were converted to human gene symbols, whatever the organism studied; row order is not kept.

Column: v1.xml-Table_1-Protein
Genes (11): ALDH1A1 GSTO1 NR0B1 NT5DC1 NUDT8 PRXL2A PTGES2 SCP2 TXN TXN2 TXNDC12
